Source: Rummagene, which extracts columns of genes from supplementary tables. Genes are given as human symbols even where the study used another organism, and not in the table's order.

Genes (7): OVGP1 GPX4 PDIA4 PGR HSP90B1 ESR2 ESR1
Column: jvms-81-1817.nxml--Gene
Caption: (Table 3). No significant correlations were found between mRNA expressions and oviductal P4 concentration (**Table 4**)  Correlations between oviductal P4 concentration and mRNA expressions in the oviductal epitheliumra)ESR1ESR2PGROVGP1GPX4PDIA4HSP90B1

Paper: PMC6943306
